Paper: PMC10565876 (part 19 of 21)
Gene lists read by software from the paper's tables and supplementary files (Rummagene). Names were converted to human gene symbols, whatever the organism studied; row order is not kept.

Column: mmc5.xlsx-WDR82-Prey
Caption: Supplemental Table S5
Genes (972): A2ML1, AAK1, ABCA12, ABCD3, ABCF1, ABCF2, ABCF3, ABLIM1, ACACA, ACACB, ACIN1, ACOT1, ACTN1, ADAR, ADD3, ADNP, AFF4, AFG2A, AFTPH, AHCTF1, AHNAK, AHNAK2, AHSA1, AIP, AKAP1, AKAP17A, ALDH3A2, ALMS1, ANAPC4, ANKHD1, ANKRD17, ANKRD52, ANKS1A, ANLN, ANXA1, ANXA2, AP3B1, AP3D1, APBB1, APBB2, APC, ARCN1, ARF3, ARFGAP1, ARFGAP2, ARFGAP3, ARG1, ARHGAP1, ARHGAP21, ARHGAP29, ARHGDIA, ARHGEF10, ARID1A, ARID1B, ARPIN, ASAP1, ASCC3, ASNS, ATG2B, ATG3, ATP5F1B, ATP9B, ATXN2, ATXN2L, BAG2, BAG3, BAIAP2, BAZ1B, BAZ2A, BCAS3, BCL2L2, BLM, BMS1, BRAP, BRD4, BRIP1, BUB1B, CACTIN, CACYBP, CAD, CALD1, CALM2, CAMSAP1, CAMSAP2, CAP1, CAPZA1, CAPZA2, CAPZB, CAST, CBL, CCAR2, CCDC174, CCDC25, CCDC43, CCDC6, CCDC85C, CCNK, CCNT1, CCT2, CCT3, CCT5, CCT6A, CCT6B, CCT8, CD2AP, CDC23, CDC27, CDC37, CDC5L, CDC73, CDK12, CDK2, CDK4, CDKN2AIP, CDV3, CENPF, CEP170, CEP43, CEP97, CFDP1, CFL1, CHAMP1, CHD4, CHD8, CHERP, CHMP5, CHORDC1, CIAPIN1, CIC, CIP2A, CIT, CKAP5, CLASP1, CLIC1, CLINT1, CLMN, CMTR1, CNN2, CNN3, CNOT1, CNOT12, COG5, COIL, COMMD8, COPB1, COPB2, COPG2, COPRS, COPS7A, CORO1B, CPNE3, CPSF3, CPSF6, CPSF7, CRACD, CRK, CRKL, CROCC, CRYBG2, CRYBG3, CSDE1, CSE1L, CSRP1, CSTF2, CSTF2T, CTNND1, CTPS1, CTTN, CUL4B, CWC15, CWC27, CWF19L2, CYLD, DBN1, DBNL, DCD, DCP1A, DCP1B, DDHD1, DDX10, DDX21, DDX39B, DDX3X, DDX42, DDX43, DDX5, DEK, DENND4C, DFFA, DHX15, DHX16, DHX29, DHX38, DHX9, DIAPH1, DIDO1, DIP2A, DLG1, DLG5, DLGAP5, DNAH14, DNAJB1, DNAJC8, DNM1L, DNMBP, DNMT1, DNTTIP2, DOCK7, DOK1, DPYSL2, DPYSL3, DPYSL4, DSC1, DSG1, DSG2, DSP, DUS2, DUSP15, DVL2, DVL3, DYNC1LI1, DYNC1LI2, ECD, EDC4, EEF1A1, EEF1A2, EEF1B2, EEF1D, EEF1G, EEF2, EFHD2, EFTUD2, EHBP1, EIF2A, EIF2AK2, EIF2S1, EIF3A, EIF3B, EIF3C, EIF3D, EIF3F, EIF3G, EIF3M, EIF4A1, EIF4B, EIF4ENIF1, EIF4G2, EIF4G3, EIF4H, EIF5, EIF5A, EIF5B, ELOA, ELOC, ELP4, EMD, EML4, EMSY, ENO1, EP400, EPAS1, EPB41, EPHA2, EPRS1, EPS15, EPS15L1, EPS8L2, ERBIN, ERC1, ERCC6L, ESF1, ESPL1, ESRP2, ESYT1, ETF1, EXOC3, EXOSC10, EZR, FABP5, FAM114A1, FAM114A2, FAM120A, FAM135A, FAM50A, FAM91A1, FASN, FBN1, FBXO30, FEN1, FHOD1, FIP1L1, FKBP4, FLNA, FLNB, FLNC, FMNL1, FNBP4, FOSL1, FOXK1, FRYL, FTSJ3, FUBP1, FUBP3, FUS, FXR1, G3BP1, G6PD, GABPA, GAPDH, GAPVD1, GATAD2B, GBP1, GCN1, GEMIN5, GGA3, GIGYF2, GLMN, GMPS, GNL2, GORASP2, GPHN, GPKOW, GPN1, GPRIN1, GRK2, GSDME, GSTO1, GTF2A1, GTF2E1, GTF2E2, GTF2F2, GTF2IRD2B, GTF3C5, H1-0, H2AC11, H2BC18, H3-4, H4C1, HAS1, HAT1, HAUS6, HBS1L, HCFC1, HDLBP, HERC1, HGS, HLCS, HNRNPA0, HNRNPA1, HNRNPA2B1, HNRNPA3, HNRNPC, HNRNPD, HNRNPDL, HNRNPF, HNRNPH3, HNRNPK, HNRNPL, HNRNPM, HNRNPR, HNRNPU, HP1BP3, HS1BP3, HSP90AA1, HSP90AB1, HSPA1A, HSPA4, HSPA5, HSPA8, HSPB1, HSPH1, IBTK, IFFO2, IFI16, IFIT5, IFT172, IFT74, IFT81, IGBP1, IGF2BP2, IK, ILF3, INPP5F, INTS12, INTS13, INTS4, IP6K1, IPO7, IRAK1, ITGB1, IWS1, JCAD, JMJD1C, JPT1, JUP, KANK2, KEAP1, KHSRP, KIAA1217, KIAA1671, KIDINS220, KIF13B, KIF1A, KIF4A, KIF5B, KLC1, KLC2, KLHL10, KNL1, KPRP, KRT18, KTN1, LARP1, LARP4, LAS1L, LASP1, LBR, LCP1, LDHA, LDHB, LENG8, LGALS1, LIMA1, LIMCH1, LIMD1, LIN54, LMO7, LPP, LRPPRC, LRRC59, LRTM3, LSG1, LUC7L3, LUZP1, LZIC, MACF1, MAGEA4, MAGEB2, MAGED2, MAP1A, MAP1B, MAP2, MAP4, MAP4K4, MAP4K5, MAP7D3, MAPK6, MAPRE1, MAPT, MATR3, MAZ, MCCC1, MCM4, MCM6, MDC1, MDN1, MED1, MEF2D, METTL3, MFAP1, MIA2, MICAL3, MIDEAS, MISP, MKI67, MLH1, MPHOSPH10, MPRIP, MRE11, MRTFB, MSH6, MTCH1, MTMR6, MTR, MTUS1, MYH9, MYO1B, MYO6, N4BP1, N4BP2, NAA30, NACA, NACC1, NANP, NAP1L1, NAP1L4, NASP, NAT10, NBN, NCAPG, NCAPH, NCK1, NCK2, NCOA7, NCOR2, NEDD4L, NEK9, NELFA, NELFCD, NELFE, NES, NEXN, NF1, NFATC1, NFKB2, NFKBIE, NIBAN2, NIPBL, NMT1, NOB1, NOC3L, NOD2, NOL11, NOLC1, NONO, NOP2, NOSIP, NPLOC4, NPM1, NR3C1, NSF, NSFL1C, NUCLEOLIN, NUDC, NUDCD3, NUDT21, NUDT5, NUFIP2, NUMB, NUMBL, NUP107, NUP153, NUP214, NUP50, NUP62, NUP88, NUP98, OBSCN, OGT, ORC2, OSBPL9, OXSR1, PABPC1, PABPC4, PABPN1, PAGE2, PAICS, PAIP1, PAK2, PALLD, PALM2AKAP2, PAPOLA, PARD3, PARP1, PASK, PATJ, PBK, PC, PCBP1, PCBP2, PCCA, PCF11, PCM1, PCNP, PDAP1, PDCD5, PDLIM4, PDLIM5, PDLIM7, PDS5A, PDS5B, PDZRN3, PEA15, PEAK1, PES1, PEX14, PEX5, PFDN2, PFDN5, PFDN6, PFKL, PFN2, PGAM1, PGRMC2, PHACTR4, PHAX, PHF3, PHGDH, PHLDB1, PICALM, PIH1D1, PIP, PKM, PLEC, PLEKHA5, PLIN3, PLRG1, PLS1, PLS3, PLVAP, PML, PMS1, PMS2, PNISR, PNN, POGK, POGZ, POLA1, POLR2A, PPFIBP1, PPIA, PPID, PPIL4, PPME1, PPP1CA, PPP1CB, PPP1R10, PPP1R12A, PPP1R13L, PPP1R18, PPP2R3A, PPP4R1, PPP4R3A, PPP6R2, PPP6R3, PRDX1, PRDX6, PRKAR2A, PRPF3, PRPF8, PRPSAP2, PRRC1, PRRC2A, PRRC2C, PSMD1, PSMD12, PSMD2, PSMD8, PSME3, PSME3IP1, PSPC1, PTBP1, PTK2, PTPN1, PTPN11, PTPN12, PTPN23, PUF60, PUS7, PXN, QSER1, R3HCC1L, RAB11FIP5, RAB1A, RACGAP1, RACK1, RAI14, RAN, RANBP1, RANBP2, RANBP3, RANGAP1, RAPGEF2, RAPH1, RARS1, RAVER1, RBBP6, RBM10, RBM11, RBM12, RBM17, RBM25, RBM26, RBM27, RBM33, RBM39, RBM5, RBPJ, RC3H2, RELA, REPS1, RFC1, RHBDL2, RHBDL3, RIC8A, RIF1, RIPK2, RNF113A, RNGTT, RNMT, RPAP3, RPL10, RPL11, RPL14, RPL15, RPL18A, RPL24, RPL4, RPL6, RPLP2, RPRD2, RPS2, RPS23, RPS3, RPS3A, RPS6KA1, RRM2, RTCB, RTF1, RTN4, RUVBL1, S100A10, SAFB, SAGE1, SAMD9L, SAP130, SAP30BP, SART1, SART3, SBNO1, SCAF1, SCAF11, SCAF4, SCML2, SCRIB, SEC16A, SEC24B, SERBP1, SERPINB12, SET, SETD1A, SETD2, SETX, SF1, SF3A1, SF3B1, SF3B2, SFPQ, SH3BP5L, SH3KBP1, SH3PXD2B, SHC1, SHROOM2, SIL1, SIN3B, SIPA1L1, SIRT2, SKA3, SKIC2, SLAIN2, SLC12A7, SLC25A38, SLC25A5, SLC3A2, SLC4A1AP, SLK, SLU7, SMARCA5, SMARCAD1, SMARCE1, SMCR8, SMTN, SNAP23, SNAP29, SND1, SNRNP200, SNRPA1, SNRPD1, SNRPD2, SNRPD3, SNRPN, SNW1, SNX1, SNX2, SNX5, SNX6, SNX9, SON, SOX9, SP1, SPAG5, SPEN, SPTAN1, SPTBN1, SRP54, SRP68, SRPK2, SRRM1, SRRM2, SRSF11, SSB, SSH3, SSRP1, ST13, STAG1, STAM2, STAMBP, STAT1, STAT2, STAT3, STAU1, STAU2, STBD1, STEAP3, STIP1, STK11, STK38, STMN1, STRAP, STRIP1, SUB1, SUGP1, SUGP2, SUGT1, SUPT5H, SVIL, SWAP70, SYMPK, SYNCRIP, SYNE2, SYNJ1, SYNJ2, SYNPO, SYNRG, SZRD1, TACC1, TACC3, TAF1, TAF2, TAF6, TAF7, TAF9, TAGLN, TAGLN2, TANC1, TANGO6, TAOK3, TARDBP, TASOR, TASOR2, TBC1D15, TBC1D8, TBCE, TCERG1, TCF20, TCOF1, TCP1, TDP2, TEX2, TFCP2, TFIP11, THOC2, THRAP3, TINAG, TIPRL, TJP1, TLK2, TLN1, TMPO, TMSB4X, TNS3, TOGARAM2, TOP2A, TOX4, TP53BP2, TPD52L2, TPM3, TPR, TPX2, TRANK1, TRIM13, TRIM25, TRIM28, TRIM33, TRIO, TRIP6, TRMT5, TSC1, TTC1, TTC4, TTF2, TUBA1B, TUBA1C, TUBA3E, TUBB, TUBB3, TWF1, TWF2, TXN, TXNDC9, TXNL1, TXNRD1, U2SURP, UBA6, UBAP2, UBAP2L, UBC, UBE2M, UBE2O, UBFD1, UFD1, UNC45A, USO1, USP10, USP14, USP15, USP36, USP5, USP7, USP9Y, UTP14A, UTRN, VAPB, VARS1, VBP1, VCPIP1, VIM, VPS13C, VPS13D, VRK2, WAPL, WARS1, WASF2, WBP11, WDR33, WDR36, WDR43, WDR44, WDR70, WDR82, WIPI1, WIPI2, WWOX, XAB2, XIAP, XRCC6, XRN1, XRN2, YAP1, YARS1, YEATS2, YKT6, YLPM1, YTHDF1, YTHDF2, YWHAB, ZBTB33, ZBTB9, ZC3H11A, ZC3H14, ZC3H15, ZC3H18, ZC3H4, ZC3HAV1, ZFR, ZGRF1, ZHX3, ZMYM4, ZNF114, ZNF148, ZNF185, ZNF207, ZNF280C, ZNF281, ZNF318, ZNF384, ZNF451, ZNF516, ZNF532, ZNF638, ZNF714, ZYX

Column: mmc5.xlsx-WDR82-PreyGene
Caption: Supplemental Table S5
Genes (973): A2ML1, AAK1, ABCA12, ABCD3, ABCF1, ABCF2, ABCF3, ABLIM1, ACACA, ACACB, ACIN1, ACOT1, ACTN1, ADAR, ADD3, ADNP, AFF4, AFG2A, AFTPH, AHCTF1, AHNAK, AHNAK2, AHSA1, AIP, AKAP1, AKAP17A, ALDH3A2, ALMS1, ANAPC4, ANKHD1, ANKRD17, ANKRD52, ANKS1A, ANLN, ANXA1, ANXA2, AP3B1, AP3D1, APBB1, APBB2, APC, ARCN1, ARF3, ARFGAP1, ARFGAP2, ARFGAP3, ARG1, ARHGAP1, ARHGAP21, ARHGAP29, ARHGDIA, ARHGEF10, ARID1A, ARID1B, ARPIN, ASAP1, ASCC3, ASNS, ATG2B, ATG3, ATP5F1B, ATP9B, ATXN2, ATXN2L, BAG2, BAG3, BAIAP2, BAZ1B, BAZ2A, BCAS3, BCL2L2, BLM, BMS1, BRAP, BRD4, BRIP1, BUB1B, CACTIN, CACYBP, CAD, CALD1, CALM2, CAMSAP1, CAMSAP2, CAP1, CAPZA1, CAPZA2, CAPZB, CAST, CBL, CCAR2, CCDC174, CCDC25, CCDC43, CCDC6, CCDC85C, CCNK, CCNT1, CCT2, CCT3, CCT5, CCT6A, CCT6B, CCT8, CD2AP, CDC23, CDC27, CDC37, CDC5L, CDC73, CDK12, CDK2, CDK4, CDKN2AIP, CDV3, CENPF, CEP170, CEP43, CEP97, CFDP1, CFL1, CHAMP1, CHD4, CHD8, CHERP, CHMP5, CHORDC1, CIAPIN1, CIC, CIP2A, CIT, CKAP5, CLASP1, CLIC1, CLINT1, CLMN, CMTR1, CNN2, CNN3, CNOT1, CNOT12, COG5, COIL, COMMD8, COPB1, COPB2, COPG2, COPRS, COPS7A, CORO1B, CPNE3, CPSF3, CPSF6, CPSF7, CRACD, CRK, CRKL, CROCC, CRYBG2, CRYBG3, CSDE1, CSE1L, CSRP1, CSTF2, CSTF2T, CTNND1, CTPS1, CTTN, CUL4B, CWC15, CWC27, CWF19L2, CYLD, DBN1, DBNL, DCD, DCP1A, DCP1B, DDHD1, DDX10, DDX21, DDX39B, DDX3X, DDX42, DDX43, DDX5, DEK, DENND4C, DFFA, DHX15, DHX16, DHX29, DHX38, DHX9, DIAPH1, DIDO1, DIP2A, DLG1, DLG5, DLGAP5, DNAH14, DNAJB1, DNAJC8, DNM1L, DNMBP, DNMT1, DNTTIP2, DOCK7, DOK1, DPYSL2, DPYSL3, DPYSL4, DSC1, DSG1, DSG2, DSP, DUS2, DUSP15, DVL2, DVL3, DYNC1LI1, DYNC1LI2, ECD, EDC4, EEF1A1, EEF1A2, EEF1B2, EEF1D, EEF1G, EEF2, EFHD2, EFTUD2, EHBP1, EIF2A, EIF2AK2, EIF2S1, EIF3A, EIF3B, EIF3C, EIF3D, EIF3F, EIF3G, EIF3M, EIF4A1, EIF4B, EIF4ENIF1, EIF4G2, EIF4G3, EIF4H, EIF5, EIF5A, EIF5B, ELOA, ELOC, ELP4, EMD, EML4, EMSY, ENO1, EP400, EPAS1, EPB41, EPHA2, EPRS1, EPS15, EPS15L1, EPS8L2, ERBIN, ERC1, ERCC6L, ESF1, ESPL1, ESRP2, ESYT1, ETF1, EXOC3, EXOSC10, EZR, FABP5, FAM114A1, FAM114A2, FAM120A, FAM135A, FAM50A, FAM91A1, FASN, FBN1, FBXO30, FEN1, FHOD1, FIP1L1, FKBP4, FLNA, FLNB, FLNC, FMNL1, FNBP4, FOSL1, FOXK1, FRYL, FTSJ3, FUBP1, FUBP3, FUS, FXR1, G3BP1, G6PD, GABPA, GAPDH, GAPVD1, GATAD2B, GBP1, GCN1, GEMIN5, GGA3, GIGYF2, GLMN, GMPS, GNL2, GORASP2, GPHN, GPKOW, GPN1, GPRIN1, GRK2, GSDME, GSTO1, GTF2A1, GTF2E1, GTF2E2, GTF2F2, GTF2IRD2B, GTF3C5, H1-0, H2AC11, H2BC18, H3-4, H4C1, HAS1, HAT1, HAUS6, HBS1L, HCFC1, HDLBP, HERC1, HGS, HLCS, HNRNPA0, HNRNPA1, HNRNPA2B1, HNRNPA3, HNRNPC, HNRNPD, HNRNPDL, HNRNPF, HNRNPH3, HNRNPK, HNRNPL, HNRNPM, HNRNPR, HNRNPU, HP1BP3, HS1BP3, HSP90AA1, HSP90AB1, HSPA1A, HSPA4, HSPA5, HSPA8, HSPB1, HSPH1, IBTK, IFFO2, IFI16, IFIT5, IFT172, IFT74, IFT81, IGBP1, IGF2BP2, IK, ILF3, INPP5F, INTS12, INTS13, INTS4, IP6K1, IPO7, IRAK1, ITGB1, IWS1, JCAD, JMJD1C, JPT1, JUP, KANK2, KEAP1, KHSRP, KIAA1217, KIAA1671, KIDINS220, KIF13B, KIF1A, KIF4A, KIF5B, KLC1, KLC2, KLHL10, KNL1, KPRP, KRT18, KTN1, LARP1, LARP4, LAS1L, LASP1, LBR, LCP1, LDHA, LDHB, LENG8, LGALS1, LIMA1, LIMCH1, LIMD1, LIN54, LMO7, LPP, LRPPRC, LRRC59, LRTM3, LSG1, LUC7L3, LUZP1, LZIC, MACF1, MAGEA4, MAGEB2, MAGED2, MAP1A, MAP1B, MAP2, MAP4, MAP4K4, MAP4K5, MAP7D3, MAPK6, MAPRE1, MAPT, MATR3, MAZ, MCCC1, MCM4, MCM6, MDC1, MDN1, MED1, MEF2D, METTL3, MFAP1, MIA2, MICAL3, MIDEAS, MISP, MKI67, MLH1, MPHOSPH10, MPRIP, MRE11, MRTFB, MSH6, MTCH1, MTMR6, MTR, MTUS1, MYH9, MYO1B, MYO6, N4BP1, N4BP2, NAA30, NACA, NACC1, NANP, NAP1L1, NAP1L4, NASP, NAT10, NBN, NCAPG, NCAPH, NCK1, NCK2, NCOA7, NCOR2, NEDD4L, NEK9, NELFA, NELFCD, NELFE, NES, NEXN, NF1, NFATC1, NFKB2, NFKBIE, NIBAN2, NIPBL, NMT1, NOB1, NOC3L, NOD2, NOL11, NOLC1, NONO, NOP2, NOSIP, NPLOC4, NPM1, NR3C1, NSF, NSFL1C, NUCLEOLIN, NUDC, NUDCD3, NUDT21, NUDT5, NUFIP2, NUMB, NUMBL, NUP107, NUP153, NUP214, NUP50, NUP62, NUP88, NUP98, OBSCN, OGT, ORC2, OSBPL9, OXSR1, PABPC1, PABPC4, PABPN1, PAGE2, PAICS, PAIP1, PAK2, PALLD, PALM2AKAP2, PAPOLA, PARD3, PARP1, PASK, PATJ, PBK, PC, PCBP1, PCBP2, PCCA, PCF11, PCM1, PCNP, PDAP1, PDCD5, PDLIM4, PDLIM5, PDLIM7, PDS5A, PDS5B, PDZRN3, PEA15, PEAK1, PES1, PEX14, PEX5, PFDN2, PFDN5, PFDN6, PFKL, PFN2, PGAM1, PGRMC2, PHACTR4, PHAX, PHF3, PHGDH, PHLDB1, PICALM, PIH1D1, PIP, PKM, PLEC, PLEKHA5, PLIN3, PLRG1, PLS1, PLS3, PLVAP, PML, PMS1, PMS2, PNISR, PNN, POGK, POGZ, POLA1, POLR2A, PPFIBP1, PPIA, PPID, PPIL4, PPME1, PPP1CA, PPP1CB, PPP1R10, PPP1R12A, PPP1R13L, PPP1R18, PPP2R3A, PPP4R1, PPP4R3A, PPP6R2, PPP6R3, PRDX1, PRDX6, PRKAR2A, PRPF3, PRPF8, PRPSAP2, PRRC1, PRRC2A, PRRC2C, PSMD1, PSMD12, PSMD2, PSMD8, PSME3, PSME3IP1, PSPC1, PTBP1, PTK2, PTPN1, PTPN11, PTPN12, PTPN23, PUF60, PUS7, PXN, QSER1, R3HCC1L, RAB11FIP5, RAB1A, RACGAP1, RACK1, RAI14, RAN, RANBP1, RANBP2, RANBP3, RANGAP1, RAPGEF2, RAPH1, RARS1, RAVER1, RBBP6, RBM10, RBM11, RBM12, RBM17, RBM25, RBM26, RBM27, RBM33, RBM39, RBM5, RBPJ, RC3H2, RELA, REPS1, RFC1, RHBDL2, RHBDL3, RIC8A, RIF1, RIPK2, RNF113A, RNGTT, RNMT, RPAP3, RPL10, RPL11, RPL14, RPL15, RPL18A, RPL24, RPL4, RPL6, RPLP2, RPRD2, RPS2, RPS23, RPS3, RPS3A, RPS6KA1, RRM2, RTCB, RTF1, RTN4, RUVBL1, S100A10, SAFB, SAGE1, SAMD9L, SAP130, SAP30BP, SART1, SART3, SBNO1, SCAF1, SCAF11, SCAF4, SCML2, SCRIB, SEC16A, SEC24B, SERBP1, SERPINB12, SET, SETD1A, SETD2, SETX, SF1, SF3A1, SF3B1, SF3B2, SFPQ, SH3BP5L, SH3KBP1, SH3PXD2B, SHC1, SHROOM2, SIL1, SIN3B, SIPA1L1, SIRT2, SKA3, SKIC2, SLAIN2, SLC12A7, SLC25A38, SLC25A5, SLC3A2, SLC4A1AP, SLK, SLU7, SMARCA5, SMARCAD1, SMARCE1, SMCR8, SMTN, SNAP23, SNAP29, SND1, SNRNP200, SNRPA1, SNRPD1, SNRPD2, SNRPD3, SNRPN, SNW1, SNX1, SNX2, SNX5, SNX6, SNX9, SON, SOX9, SP1, SPAG5, SPEN, SPTAN1, SPTBN1, SRP54, SRP68, SRPK2, SRRM1, SRRM2, SRSF11, SSB, SSH3, SSRP1, ST13, STAG1, STAM2, STAMBP, STAT1, STAT2, STAT3, STAU1, STAU2, STBD1, STEAP3, STIP1, STK11, STK38, STMN1, STRAP, STRIP1, SUB1, SUGP1, SUGP2, SUGT1, SUPT5H, SVIL, SWAP70, SYMPK, SYNCRIP, SYNE2, SYNJ1, SYNJ2, SYNPO, SYNRG, SZRD1, TACC1, TACC3, TAF1, TAF2, TAF6, TAF7, TAF9, TAGLN, TAGLN2, TANC1, TANGO6, TAOK3, TARDBP, TASOR, TASOR2, TBC1D15, TBC1D8, TBCE, TCERG1, TCF20, TCOF1, TCP1, TDP2, TEX2, TFCP2, TFIP11, THOC2, THRAP3, TINAG, TIPRL, TJP1, TLK2, TLN1, TMPO, TMSB4X, TNS3, TOGARAM2, TOP2A, TOX4, TP53BP2, TPD52L2, TPM3, TPR, TPX2, TRANK1, TRIM13, TRIM25, TRIM28, TRIM33, TRIO, TRIP6, TRMT5, TSC1, TTC1, TTC4, TTF2, TUBA1B, TUBA1C, TUBA3E, TUBB, TUBB3, TWF1, TWF2, TXN, TXNDC9, TXNL1, TXNRD1, U2SURP, UBA6, UBAP2, UBAP2L, UBC, UBE2M, UBE2O, UBFD1, UFD1, UGT2B15, UNC45A, USO1, USP10, USP14, USP15, USP36, USP5, USP7, USP9Y, UTP14A, UTRN, VAPB, VARS1, VBP1, VCPIP1, VIM, VPS13C, VPS13D, VRK2, WAPL, WARS1, WASF2, WBP11, WDR33, WDR36, WDR43, WDR44, WDR70, WDR82, WIPI1, WIPI2, WWOX, XAB2, XIAP, XRCC6, XRN1, XRN2, YAP1, YARS1, YEATS2, YKT6, YLPM1, YTHDF1, YTHDF2, YWHAB, ZBTB33, ZBTB9, ZC3H11A, ZC3H14, ZC3H15, ZC3H18, ZC3H4, ZC3HAV1, ZFR, ZGRF1, ZHX3, ZMYM4, ZNF114, ZNF148, ZNF185, ZNF207, ZNF280C, ZNF281, ZNF318, ZNF384, ZNF451, ZNF516, ZNF532, ZNF638, ZNF714, ZYX

Column: mmc5.xlsx-WDTC1-Prey; mmc5.xlsx-WDTC1-PreyGene
Caption: Supplemental Table S5
Genes (1045): AAK1, AARS1, ABCD3, ABCF1, ABCF3, ABI1, ABLIM1, ACACA, ACACB, ACIN1, ACOT1, ACTN1, ACTN3, ADAR, ADD3, AFTPH, AHCYL1, AHNAK, AHNAK2, AHSA1, AIMP2, AIP, AKAP1, AKAP12, AKAP4, ALDH18A1, ALDH3A2, ALMS1, ALYREF, AMPD2, ANAPC1, ANAPC4, ANK2, ANKHD1, ANKMY2, ANKRD17, ANKRD28, ANKRD52, ANKS1A, ANXA1, ANXA2, AP3B1, APBB1, APC, APOB, ARAP3, ARCN1, ARF3, ARFGAP1, ARFGAP2, ARFGAP3, ARFGEF2, ARFGEF3, ARGLU1, ARHGAP1, ARHGAP21, ARHGAP29, ARHGAP35, ARHGDIA, ARHGEF10, ARHGEF18, ARHGEF28, ARHGEF4, ARID1A, ARID1B, ARL3, ARPIN, ASAP1, ASCC3, ASNS, ATG16L1, ATG2B, ATG3, ATP2A2, ATP5F1A, ATP5F1B, ATP6V1A, ATP9B, ATXN2, ATXN2L, BAG2, BAG3, BAIAP2, BAZ1A, BAZ1B, BCAS3, BCCIP, BCL2L2, BCL9, BLVRA, BOLA2, BRAP, BRD4, BUB1B, CACNA1D, CACYBP, CAD, CALB2, CALD1, CALM2, CAMSAP1, CAMSAP2, CAP1, CAPZA1, CAPZB, CARMIL1, CASP4, CAST, CBL, CC2D2A, CCDC25, CCDC43, CCDC47, CCDC50, CCDC6, CCDC85C, CCDC88A, CCNT1, CCSER2, CCT2, CCT4, CCT5, CCT6A, CCT7, CCT8, CD2AP, CDC37, CDK2, CDK5RAP2, CDR2L, CDV3, CELSR3, CEMIP2, CEP170, CEP192, CEP295NL, CEP43, CEP44, CEP97, CFAP36, CFL1, CHAMP1, CHD4, CHD7, CHMP2B, CHMP4B, CHMP5, CHORDC1, CIAPIN1, CIC, CIP2A, CKAP5, CLASP1, CLASP2, CLIC1, CLINT1, CLMN, CLTC, CLUH, CNDP2, CNN2, CNN3, CNOT1, CNOT12, COMMD8, COPA, COPB1, COPB2, COPG2, COPRS, COPS3, COPS5, COPS7A, COPS7B, COPS8, COPZ1, CORO1B, CORO1C, CPNE3, CPSF3, CRACD, CRK, CRKL, CROCC, CRYBG2, CRYBG3, CSDE1, CSE1L, CSRP1, CSTB, CSTF2, CSTF2T, CTNNA1, CTNND1, CTPS1, CTTN, CTTNBP2NL, CUL4A, CYB5A, CYFIP2, CYLD, CYP4F22, DARS1, DBN1, DBNL, DCP1A, DCP1B, DCTN1, DCTN2, DCTN4, DDB1, DDHD1, DDX1, DDX19A, DDX20, DDX39A, DDX3X, DDX4, DDX5, DDX6, DENND4C, DHRS2, DHX15, DHX29, DHX38, DHX9, DIAPH1, DIDO1, DIP2A, DLG2, DLG4, DLG5, DLGAP5, DMD, DNAAF2, DNAH17, DNAJB1, DNAJC13, DNAJC7, DNM1L, DNMBP, DNMT1, DOCK7, DOK1, DPYSL2, DPYSL3, DPYSL4, DSG2, DSP, DST, DTX3L, DVL1, DVL2, DVL3, DYNC1H1, DYNC1I2, DYNC1LI1, ECD, ECPAS, EDC4, EDF1, EEF1A1, EEF1A2, EEF1B2, EEF1D, EEF1G, EEF2, EFHD2, EFTUD2, EGLN1, EHBP1, EHBP1L1, EHD4, EIF2A, EIF2S1, EIF2S2, EIF3A, EIF3B, EIF3D, EIF3F, EIF3G, EIF4A1, EIF4B, EIF4ENIF1, EIF4G2, EIF4H, EIF5, EIF5A, EIF5B, ELOC, ELP4, EMD, EML4, ENAH, ENO1, ENOX2, ENSA, ENTREP1, EPB41, EPC2, EPHB2, EPHB3, EPPK1, EPRS1, EPS15L1, EPS8L2, ERBIN, ERC1, ERC2, ERCC6L, ESYT1, ETF1, EVPL, EXOC3, EXOC4, EZR, FABP5, FAM107B, FAM114A1, FAM114A2, FAM135A, FAM184A, FAM193A, FAM91A1, FANCL, FASN, FERMT2, FHL1, FHOD1, FKBP3, FKBP4, FKBPL, FLNA, FLNB, FLNC, FNBP1L, FRYL, FSCN1, FUBP3, FXR1, G3BP1, G6PD, GALNT5, GAPDH, GAPVD1, GART, GBF1, GCN1, GEMIN5, GGA3, GIGYF1, GIGYF2, GLMN, GLOD4, GLRX, GMPS, GNAL, GNB2, GNL2, GORASP2, GPATCH11, GPHN, GPN1, GPRIN1, GSDMD, GSDME, GTF2A1, GTF3C1, GYG1, H1-0, H1-2, H1-4, H2AC11, H3C1, H4C1, HAUS6, HBS1L, HCFC1, HDAC2, HDAC7, HDC, HDLBP, HELZ, HGS, HLCS, HNRNPA0, HNRNPA1, HNRNPA2B1, HNRNPD, HNRNPF, HNRNPH3, HNRNPK, HNRNPL, HNRNPM, HNRNPR, HNRNPU, HS1BP3, HSP90AA1, HSP90AB1, HSP90B1, HSPA1A, HSPA4, HSPA5, HSPA8, HSPB1, HSPH1, HUWE1, IBTK, IDH1, IFI16, IFIT5, IFT74, IGBP1, IGF2BP2, IL18, INPP5F, IP6K1, IPO11, IPO7, IPO8, IPO9, IRAK1, ISG15, IST1, ITPRID2, ITSN2, JMJD1C, JPT1, JUP, KANK2, KARS1, KATNAL1, KCNA4, KEAP1, KHSRP, KIAA1217, KIAA1671, KIF11, KIF13B, KIF14, KIF1B, KIF3B, KIF3C, KIF4B, KIF5B, KIFBP, KLC1, KNL1, KNTC1, KPRP, KRI1, KRT18, KTN1, LARP1, LARS1, LASP1, LBR, LCP1, LDHA, LDHB, LGALS1, LIMA1, LIMCH1, LIMD1, LMNA, LMO7, LPIN1, LPIN3, LPP, LRCH2, LRPPRC, LRRFIP1, LSM14B, LUC7L3, LUZP1, LZIC, MACF1, MAD2L2, MADD, MAGEA4, MAGEB2, MAGED2, MAGI2, MAP1A, MAP1B, MAP2, MAP3K20, MAP4, MAP4K4, MAP7D3, MAPK3, MAPRE1, MAPT, MASTL, MAVS, MB21D2, MCCC1, MCCC2, MCM3, MDC1, METTL13, MIA3, MICAL3, MIF, MISP, MLH1, MOV10L1, MPEG1, MPRIP, MRE11, MRTFB, MSH6, MSN, MSRB3, MTHFD1, MTR, MTUS1, MUC16, MYH10, MYH14, MYH9, MYLK, MYO1B, MYO1E, MYO6, MYO7A, MYO9B, N4BP1, N4BP2, NAA10, NAA30, NAA35, NACA, NACC1, NANP, NANS, NAP1L1, NAP1L4, NAPG, NASP, NBAS, NCAPG, NCAPH, NCK1, NCK2, NCKAP1L, NCKAP5L, NCOA2, NCOA6, NDRG1, NEDD4L, NEDD8, NEK1, NEK9, NELFCD, NES, NF2, NFAT5, NFKB1, NFKB2, NFKBIE, NHLRC2, NIBAN2, NIPBL, NLRP1, NME2, NMT1, NOB1, NONO, NOXA1, NPEPPS, NPM1, NR3C1, NRBF2, NSF, NSFL1C, NT5C2, NUCKS1, NUCLEOLIN, NUDC, NUDCD2, NUDCD3, NUDT2, NUDT5, NUMA1, NUMB, NUMBL, NUP160, NUP214, NUP37, NUP88, NUP98, OCIAD1, OGA, ORC2, OSBPL11, OTUD4, PABPC1, PAGE2, PAICS, PAIP1, PAK2, PALD1, PALLD, PALM2AKAP2, PAPSS1, PARD3, PARP1, PASK, PATJ, PATL1, PBK, PC, PCBP1, PCBP2, PCCA, PCCB, PCF11, PCM1, PCMT1, PCNA, PCNP, PDAP1, PDCD5, PDCD6IP, PDCL, PDIA3, PDIA6, PDLIM4, PDLIM5, PDLIM7, PDS5A, PDZRN3, PEA15, PEAK1, PEPD, PEX5, PFAS, PFDN2, PFDN4, PFDN5, PFDN6, PFKFB2, PFKL, PGAM1, PGRMC2, PHACTR2, PHACTR4, PHAX, PHF3, PHGDH, PHLDB1, PICALM, PIH1D1, PIK3AP1, PIK3C2A, PINX1, PIP4K2C, PKM, PKN2, PLEC, PLEKHA1, PLEKHA5, PLEKHG3, PLIN3, PLRG1, PLS1, PLS3, PNN, POLH, POLR2A, POLR2B, PPFIBP1, PPIA, PPID, PPL, PPME1, PPP1CB, PPP1R12A, PPP1R13L, PPP1R18, PPP2R2A, PPP2R3A, PPP4R1, PPP5C, PPP6R3, PPWD1, PRDX1, PRDX3, PRDX4, PRDX6, PREX1, PRKAB1, PRKAR2A, PRKDC, PRMT7, PRMT9, PRRC2A, PRRC2C, PRUNE1, PSMD1, PSMD12, PSMD2, PSMD4, PSMD8, PSME2, PSPC1, PTK2, PTPN1, PTPN11, PTPN12, PTPN23, PUF60, PXN, PYM1, R3HCC1L, RAB11FIP1, RAB11FIP5, RAB1A, RACK1, RAF1, RAI14, RAN, RANBP1, RANBP2, RANBP3, RANGAP1, RAPGEF2, RAPGEF6, RAPH1, RARS1, RASA1, RASSF2, RASSF5, RASSF8, RBBP7, RBM11, RBM27, RBM39, RBMX, RCC2, RDX, RELA, REPS1, RFPL4A, RGPD8, RIC8A, RIC8B, RICTOR, RIPK2, RNF213, ROCK1, ROCK2, RPAP3, RPL10, RPL11, RPL13, RPL14, RPL15, RPL18, RPL18A, RPL24, RPL27, RPL27A, RPL29, RPL3, RPL4, RPL5, RPL6, RPL7A, RPL8, RPLP2, RPN1, RPRD2, RPS11, RPS15A, RPS2, RPS23, RPS24, RPS27, RPS3, RPS3A, RPS6, RPS6KA1, RPS8, RRBP1, RREB1, RRM2, RTCB, RTN4, RUNX2, RUVBL1, RUVBL2, S100A10, S100A11, S100A7, S100A9, S100Z, SAFB, SAP30BP, SART1, SCEL, SCFD1, SCYL2, SDCBP, SEC16A, SEC24B, SEMA4D, SERBP1, SF1, SF3B1, SF3B2, SF3B3, SFPQ, SH3BP5L, SH3D19, SH3GL1, SH3KBP1, SH3PXD2B, SHC1, SHROOM2, SHTN1, SIPA1L1, SKA3, SLAIN2, SLC25A3, SLC25A5, SLK, SMAP1, SMARCA4, SMCR8, SMG7, SMG9, SNAP23, SNAP29, SNCA, SND1, SNRPA1, SNRPD1, SNW1, SNX1, SNX2, SNX27, SNX4, SNX5, SNX6, SNX9, SOAT1, SON, SOX9, SPAG1, SPAG5, SPART, SPTAN1, SPTBN1, SRP54, SRP68, SRRM1, SRRM2, SRSF11, SRSF7, SSH1, SSH3, SSR4, SSRP1, STAG1, STAM, STAM2, STAMBP, STAT1, STAT2, STAT3, STAU1, STAU2, STIP1, STK38, STMN1, STRAP, STRN, STRN3, STX5, STXBP4, SUGT1, SUSD1, SVIL, SWAP70, SYNCRIP, SYNJ1, SYNJ2, SYNM, SYNPO, SYNRG, TACC1, TAF1, TAF7, TAGLN, TAGLN2, TANC1, TANGO6, TARDBP, TARS1, TASOR, TBC1D15, TBC1D2B, TBC1D5, TBC1D8, TBC1D8B, TBCB, TCERG1, TCHP, TCOF1, TCP1, TEX2, TFCP2, TFE3, TFIP11, TGFBR3L, THOC2, THRAP3, TIPRL, TJP1, TLE4, TLK2, TLN1, TMOD3, TMSB10, TMSB4X, TNIP1, TNRC6B, TOMM34, TOR1AIP1, TOX4, TP53BP2, TPD52, TPD52L2, TPM3, TPR, TRIM25, TRIM56, TRIO, TRIP6, TRMT5, TSC1, TTC1, TTC28, TTC4, TTC9C, TTF2, TTN, TUBA1B, TUBA1C, TUBA3E, TUBB, TUBB3, TUBB6, TUFM, TWF1, TWF2, TXN, TXNDC12, TXNDC9, TXNL1, TYMS, U2SURP, UBA1, UBA3, UBA6, UBAP1, UBAP2, UBAP2L, UBC, UBE2M, UBE2O, UBFD1, UBR1, UBR2, UBR5, UBXN6, UFD1, UNC45A, UPF2, URI1, USP10, USP14, USP15, USP19, USP28, USP47, USP5, USP54, USP7, UTRN, VAMP2, VAPB, VARS1, VASP, VAT1, VBP1, VCL, VCP, VCPIP1, VDAC1, VDAC2, VDAC3, VIM, VPS13C, VPS8, VRK2, WAPL, WARS1, WASF2, WASHC2C, WASL, WDR5, WDR55, WDTC1, WIPI1, WIPI2, WNK1, WNK2, WWOX, XPO5, XRCC5, XRN1, YAP1, YARS1, YKT6, YTHDF1, YTHDF2, YWHAB, YWHAZ, ZBTB33, ZC2HC1A, ZC3H14, ZC3H15, ZC3H7A, ZC3HAV1, ZCCHC17, ZFYVE1, ZFYVE16, ZNF185, ZNF280C, ZSCAN21, ZW10, ZYX

Column: mmc5.xlsx-WSB1-Prey; mmc5.xlsx-WSB1-PreyGene
Caption: Supplemental Table S5
Genes (171): ABHD14B, ABR, ACACA, ACACB, ACOT1, ACTA1, AHNAK, AHNAK2, AHSA1, ALYREF, ANXA2, ARF3, ARG1, ARHGAP39, ARID1A, ATP5F1A, ATP5F1B, CACNA1D, CAPNS1, CCDC180, CCT2, CCT5, CCT7, CCT8, CCZ1, CD2AP, CFL1, CHORDC1, CHST10, CNOT12, COPG2, CORO1B, CRKL, CROCC, CRYBG2, DCD, DDX39B, DDX4, DEK, DENND4C, DHRS2, DNAH8, DNMT1, DSP, EEF1A1, EEF1A2, EEF1D, EEF2, EFHD2, EIF4A1, EIF5, EIF5A, EMC3, FASN, FBL, FLNA, FLNC, GAPDH, H1-0, H2AC11, H2BC13, H4C1, HNRNPA0, HNRNPF, HNRNPK, HSP90AA1, HSP90AB1, HSPA1A, HSPA6, HSPA8, HSPB1, IFIT5, IFT172, IGBP1, JUP, KRT18, LGALS1, MAGEA4, MAGEB2, MAP4, MCCC1, MCCC2, MIF, MRE11, MRTFB, MYH9, NACA, NAP1L1, NFIB, NONO, NSFL1C, NUDC, PAPOLB, PC, PCBP1, PCCA, PCCB, PDIA6, PDLIM4, PHB2, PKM, PLEC, POGZ, PRDX1, PRDX3, PREX1, PSMD4, RACK1, RAN, RB1, RPL10, RPL13, RPL14, RPL15, RPL18, RPL18A, RPL23, RPL24, RPL27A, RPL6, RPL7A, RPL9, RPRD2, RPS12, RPS15A, RPS16, RPS2, RPS23, RPS24, RPS3, RPS3A, RPS6, RPS8, RXFP3, S100A10, S100A9, SCN4A, SLC25A5, SNRPG, SPTBN1, SRSF11, SURF4, TAGLN2, TCP1, TLN1, TMIE, TOR1AIP1, TRIM36, TUBA1B, TUBA1C, TUBA3E, TUBB, TXNL1, UBAP2L, UBC, USP28, USP9Y, VCP, VCPIP1, VDAC1, VDAC2, VDAC3, VIM, WDR44, WIPI2, WSB1, YLPM1, YWHAB, ZGRF1, ZNF436, ZNF532

Column: mmc5.xlsx-WSB2-Prey
Caption: Supplemental Table S5
Genes (737): AAK1, AARS1, ABCD3, ABCF1, ABHD14B, ACACA, ACACB, ACOT1, ACOT7, ACTN1, ADD3, AFG3L2, AGAP1, AHNAK, AHNAK2, AHSA1, AIP, AKAP1, ALDH18A1, ALDH3A2, ALDOA, ALMS1, ANAPC4, ANKRD17, ANXA1, ANXA2, ANXA5, AP3B1, ARCN1, ARF3, ARF4, ARFGAP1, ARFGAP2, ARFGAP3, ARGLU1, ARHGAP1, ARHGAP29, ARHGAP5, ARHGDIA, ARHGEF17, ARID1A, ARID1B, ARL1, ARL6IP5, ARPC4, ARPIN, ASCC3, ASNS, ATP5F1A, ATP5F1B, ATP5F1C, ATP6V1A, ATR, ATXN2L, ATXN3, BAG3, BCAS3, BCL2L2, BIN3, BIRC6, BOLA2, BRAP, BRIP1, BUB3, CACYBP, CAD, CALD1, CALM3, CAP1, CAPNS1, CAPZA1, CAPZA2, CAPZB, CASP4, CAV1, CBL, CCDC25, CCDC42, CCDC43, CCT2, CCT4, CCT5, CCT6A, CCT8, CD2AP, CD44, CDC23, CDC37, CDC5L, CDV3, CENPF, CFL1, CHD9, CHORDC1, CIAPIN1, CIP2A, CKAP5, CLIC1, CLINT1, CLTC, CLUH, CNDP2, CNN2, CNN3, COL11A1, COMMD8, COPA, COPB1, COPB2, COPG2, COPS5, COPZ2, CORO1B, CORO1C, CPNE3, CPSF3, CRK, CRKL, CROCC, CRYBG3, CSDE1, CSNK1A1, CSTB, CSTF2, CTNND1, CTPS1, CTSB, CTTN, CTTNBP2, CUL5, CYB5B, DAD1, DARS1, DBNL, DCD, DCP1A, DCP1B, DDOST, DDX21, DDX39A, DDX3X, DDX5, DEK, DERL1, DHRS2, DHX15, DHX29, DHX9, DLD, DLG1, DNAH7, DNAJB1, DNAJC13, DNAJC7, DNM1L, DNMBP, DPYSL2, DPYSL3, DPYSL4, DSG1, DSG2, DSP, DTX3L, DVL2, DVL3, DYNC1H1, ECD, EEF1A1, EEF1A2, EEF1D, EEF1G, EEF2, EFHD2, EIF2A, EIF2S1, EIF2S2, EIF3F, EIF3M, EIF4A1, EIF4B, EIF4ENIF1, EIF4G2, EIF4H, EIF5, EIF5A, EIF5B, ELOB, ELP4, EMD, ENO1, EPB41, EPHA2, EPPK1, EPRS1, EPS15, EPS8L2, ERBIN, ERC1, ERCC6L, ESYT1, ETF1, EXOC3, EZR, F8, FABP5, FAM135A, FAM171B, FAM81B, FAM91A1, FANCA, FARSB, FASN, FBL, FCHO2, FEN1, FERMT2, FHL2, FHOD1, FKBP3, FKBP4, FLNA, FLNB, FLNC, FN3KRP, FNDC3A, FSCN1, FUBP1, FUBP3, FUS, G3BP1, G6PD, GANAB, GAPDH, GART, GCN1, GEMIN5, GGA3, GIGYF2, GLMN, GLOD4, GMPS, GNB2, GSDME, GSTO1, GTF3C5, H1-0, H1-1, H1-10, H4C1, HACD3, HAUS6, HBS1L, HCFC1, HDAC2, HDLBP, HEATR5B, HGS, HK1, HLCS, HNRNPA0, HNRNPA1, HNRNPA2B1, HNRNPA3, HNRNPC, HNRNPD, HNRNPF, HNRNPH3, HNRNPK, HNRNPL, HNRNPM, HNRNPR, HNRNPU, HOOK1, HS1BP3, HSD17B10, HSP90AA1, HSP90AB1, HSP90B1, HSPA1A, HSPA4, HSPA5, HSPA8, HSPA9, HSPB1, HSPD1, HSPH1, HUWE1, HYOU1, IFI27, IFIT5, IFT172, IFT74, IGBP1, IGF2BP2, IL18, IMPDH2, INF2, INTS4, IPO7, ISG15, ITGB1, IWS1, JPT1, JUP, KATNAL2, KEAP1, KIAA1586, KIF13B, KIF5B, KLC1, KPRP, KRT18, KTN1, LARP1, LASP1, LBR, LCP1, LDHA, LDHB, LGALS1, LIMA1, LMNA, LPP, LRRC59, LSG1, LSM14B, LUC7L2, LUZP1, LYPLA2, LZIC, MAGEA4, MAGEB2, MAGED2, MAP4, MAP4K4, MAPT, MASTL, MAVS, MBOAT7, MCCC1, MCCC2, MCM4, MCM6, MCM7, MICAL3, MRE11, MRTFB, MSN, MTHFD1, MTR, MYH9, MYO1C, MYO1E, MYO6, N4BP1, N4BP2, NACA, NANP, NAP1L1, NAP1L4, NASP, NBAS, NCAPH, NCK1, NEDD8, NEK9, NES, NFKBIE, NFRKB, NMT1, NONO, NOSIP, NPEPPS, NPM1, NSF, NSFL1C, NT5C2, NUCLEOLIN, NUDC, NUDCD2, NUDCD3, NUDT5, NUMB, NUMBL, NUP214, NUP88, OCIAD1, OSBPL8, OSBPL9, PA2G4, PABPC1, PAGE2, PAICS, PAIP1, PALLD, PALM2AKAP2, PAPSS1, PC, PCBP1, PCBP2, PCCA, PCCB, PCID2, PCMT1, PCNA, PCNP, PDAP1, PDCD6IP, PDE1C, PDIA3, PDIA6, PDLIM4, PDLIM5, PDLIM7, PEA15, PFDN2, PFDN4, PFDN5, PFDN6, PFKL, PGAM1, PGRMC1, PGRMC2, PHACTR4, PHB1, PHB2, PHGDH, PIH1D1, PIK3R3, PKM, PLCE1, PLEC, PLEKHA1, PLEKHA5, PLIN3, PLS3, PNN, POLA1, POU2F3, PPFIBP1, PPIA, PPIB, PPID, PPM1B, PPME1, PPP1CB, PPP1R13L, PPP2R2A, PPP5C, PRDX1, PRDX2, PRDX3, PRDX4, PRDX5, PRDX6, PREB, PREX1, PRKAB1, PRKAR2A, PRKDC, PRPF31, PRRC2C, PRUNE2, PSMD1, PSMD2, PSMD3, PSMD4, PSMD8, PTBP1, PTK2, PTPN1, PTPN11, PTPN12, PTPN2, PTPN23, PYGL, QPRT, RAB11FIP5, RAB1B, RAB5A, RACK1, RAI14, RAN, RANBP1, RANBP2, RANBP3, RANGAP1, RARS1, RBMS2, RBMX, RCC2, RECQL, RECQL4, RELA, RFX5, RHOT2, RPAP3, RPL10, RPL10A, RPL11, RPL12, RPL13, RPL13A, RPL14, RPL15, RPL17, RPL18, RPL18A, RPL19, RPL21, RPL22, RPL23, RPL23A, RPL24, RPL26, RPL27, RPL27A, RPL28, RPL3, RPL30, RPL32, RPL34, RPL4, RPL5, RPL6, RPL7, RPL7A, RPL8, RPL9, RPLP0, RPLP2, RPN1, RPN2, RPRD2, RPS11, RPS12, RPS13, RPS14, RPS15A, RPS16, RPS2, RPS20, RPS23, RPS24, RPS25, RPS26, RPS27L, RPS3, RPS3A, RPS4X, RPS6, RPS6KA1, RPS7, RPS8, RPS9, RRBP1, RTCB, RTL9, RTN4, RUVBL1, S100Z, SAFB, SAP30BP, SCAF4, SCRIB, SEC16A, SEC24B, SEH1L, SERBP1, SERPINH1, SF1, SFPQ, SH3PXD2B, SHC1, SIPA1L1, SKIC2, SLC12A4, SLC1A5, SLC25A13, SLC25A3, SLC25A5, SLC2A3, SLC3A2, SLC7A5, SLK, SMAP1, SMCR8, SMG9, SMPD4, SMTNL2, SNAP23, SNAP29, SND1, SNRPD1, SNRPD2, SNRPD3, SNRPN, SNX1, SNX2, SNX5, SNX6, SON, SPECC1L, SRP54, SRP68, SRPRA, SRSF11, SSH3, SSR4, ST13, STAM2, STAT1, STAT3, STAU1, STAU2, STBD1, STEAP3, STIP1, STK38, STMN1, STRAP, STRN3, STT3B, STX5, SUB1, SUGT1, SURF4, SWAP70, SYNE2, SYNJ1, SYNJ2, SYNPO, TACC1, TAF7, TAGLN, TAGLN2, TANGO6, TARDBP, TASOR2, TBC1D15, TBC1D5, TBC1D8, TBCE, TCHP, TCOF1, TCP1, TDP2, TFCP2, TFRC, THOC2, TIPRL, TJP1, TLN1, TLN2, TMEM33, TMPO, TMSB4X, TNPO1, TOMM34, TOR1AIP1, TOX4, TPD52, TPD52L2, TPI1, TPM3, TPR, TRIM25, TRIP12, TRIP6, TSPAN18, TTC1, TTC4, TTC9C, TTF2, TUBA1B, TUBA1C, TUBA3E, TUBB, TUBB3, TUBB6, TUFM, TWF1, TWF2, TXN, TXNL1, TYMS, UBAP2, UBAP2L, UBC, UBE2D3, UBR2, UBXN4, UNC45A, URI1, USP14, USP15, USP24, USP5, VAPA, VAPB, VARS1, VBP1, VCP, VCPIP1, VDAC1, VDAC2, VDAC3, VIM, VMA12, VPS13C, VPS26A, VRK2, WARS1, WDR33, WIPI1, WIPI2, WSB2, WWOX, XIAP, XRN1, YARS1, YKT6, YTHDF1, YTHDF2, YWHAB, YWHAE, YWHAQ, YWHAZ, ZBTB21, ZBTB33, ZC3H13, ZC3HAV1, ZFYVE16, ZGRF1, ZMYM4, ZNF185, ZYX
